Paper: PMC11419381 (part 2 of 4)
Source: Rummagene, which extracts columns of genes from supplementary tables. Genes are given as human symbols even where the study used another organism, and not in the table's order.

Column: pgen.1011093.s003.xlsx-Sheet1-Unnamed_15
Genes (672): ABHD12 ABHD6 ACAT1 ACOT7 ACP1 ACP2 ACTB ADAP1 ADO AGPAT1 AHCY AHSA1 AIMP2 AIP AJM1 AKIRIN1 AKT1S1 ALDH2 ALG3 ALG5 ALYREF AMBRA1 ANAPC13 ANAPC15 ANAPC7 ANKRD54 ANTKMT APBB1 APEX1 APRT ARCN1 ARHGDIA ARID3B ARL16 ARL2BP ARPC3 ARPC4 ARPC5L ATAT1 ATF4 ATG4D ATIC ATP5F1B ATP5F1D ATP5IF1 ATP5MC1 ATP5MK ATP5PB ATP5PD ATP5PF ATP6AP1 ATP6V0B ATP6V0D1 ATP6V0E2 ATP6V1E1 ATP6V1G1 ATP6V1G2 ATP6V1H AUP1 AURKAIP1 B3GALT6 B4GALT3 BAD BAG6 BBLN BCAR1 BCL7B BCL7C BLOC1S2 BLOC1S4 BNIP1 BOLA3 BORCS7 BRI3 BSG BTBD17 BTF3 BUD23 C11orf68 C12orf57 C1QTNF4 C1orf122 C9orf78 CADM4 CAMK2N1 CAMK2N2 CAPN5 CAPZB CARM1 CARS1 CBARP CBS CBX4 CCDC106 CCDC124 CCT8 CD320 CD63 CDC123 CDC34 CDH22 CDK11B CDK5R2 CEND1 CENPV CERK CFL1 CGA CHAC1 CHCHD1 CHCHD10 CHCHD6 CHGB CHMP1A CHMP1B CHN1 CIAO1 CIAPIN1 CISD2 CKB CLPTM1 CLTA CMC2 CNIH2 CNOT8 CNPPD1 CNPY3 CNPY4 COA3 COMMD9 COPS3 COPS6 COPS9 COQ10B CORO2B CORO7 COX5A COX7B COXFA4 CPE CPT1C CRIP2 CRMP1 CSK CSTB CSTPP1 CTBP1 CTSD CUEDC2 CUTA CYB5R1 CYB5R3 CYC1 CZIB DBNDD1 DCTPP1 DCXR DDAH1 DDRGK1 DEAF1 DECR1 DEDD DEGS1 DGUOK DHX30 DNAJC30 DNAJC4 DNAJC7 DOLPP1 DPF1 DPH2 DPY30 DPYSL5 DRG1 DTX3 DUSP28 DXO DYNLL2 DYNLRB1 EAF1 ECEL1 ECHS1 EDC4 EID2 EIF1B EIF3I EIF5A ELOC ELOF1 EMC3 EMC6 EMC7 ENTPD6 EPN1 ERAL1 ERGIC1 ERH ERI3 ERP29 EXOSC4 FABP5 FAHD1 FAM162B FAM171A2 FAM174B FAM174C FAM20C FAM222A FAM32A FARSA FASTKD5 FBXL15 FBXL16 FBXL19 FBXW5 FDX1 FEZ1 FH FIZ1 FJX1 FKBP1A FKBP2 FKBP4 FLOT1 FNDC10 FOXRED2 FRAT2 FRS3 FSCN1 FTO FXR2 FYN GBA1 GBA2 GDE1 GDI1 GDPD1 GEMIN2 GEMIN7 GET3 GFER GGPS1 GHITM GLRX3 GLYR1 GNB2 GNG3 GNPTG GOLM1 GOT2 GPHN GPR137 GPX3 GPX4 GRAMD1A GRB2 GSK3A GSTA4 GTPBP1 H1-10 H1-4 H2AC6 H2AC8 H2AZ1 HDAC5 HERPUD1 HES4 HIGD2A HNRNPAB HNRNPF HNRNPM HRAS HS3ST2 HSP90AB1 HSPA8 HSPE1 ID4 IDH2 INA INPP5A INTS15 INTS5 ISG20L2 ISY1 ITGAE ITGB1BP1 ITPA ITPK1 JMJD8 JPT1 JUND KAZN KBTBD4 KDM1A KDM8 KLC1 KLC2 LAMP1 LAMTOR1 LBH LHFPL6 LHX4 LMAN2 LMO1 LRATD1 LRP3 LRRC4 LRRC47 LRRN2 LSM10 LSM3 LSM5 LTAP1 LYPLA2 LYSET MAEA MAF1 MAGEF1 MANBAL MANEAL MAP2K2 MAPK4 MAPKAPK2 MAPRE2 MARCKSL1 MARK2 MCAT MCM7 MCRIP2 MCTS1 MDH1 MDH2 MED24 MED29 MEPCE METRN METTL26 MFSD1 MIEN1 MIX23 MKKS MLF2 MLST8 MMP15 MOAP1 MORN4 MPC1 MPDU1 MRFAP1L1 MRPL22 MRPL33 MRPL34 MRPL35 MRPL39 MRPL44 MRPL48 MRPL51 MRPS17 MRPS18B MRPS34 MTCH1 MTHFD2 MTMR14 MTSS2 MUL1 MYL12B MYL6B NABP2 NAGPA NANOS1 NAT14 NAT16 NCALD NCBP2AS2 NCDN NCK2 NDRG4 NDUFA1 NDUFA12 NDUFA8 NDUFAB1 NDUFAF1 NDUFB10 NDUFB2 NDUFB3 NDUFB4 NDUFB6 NDUFS2 NDUFS3 NDUFS6 NDUFS7 NDUFV1 NEFH NFU1 NFYC NHERF2 NICOL1 NKAIN1 NKAIN4 NKIRAS2 NLE1 NME1 NMNAT2 NOC2L NOP10 NOSIP NOTCH4 NPM1 NR2F6 NSMF NT5C3B NT5M NTNG2 NUDC NUDT16L1 NUDT4 NUTF2 OAT OCIAD1 ORC5 OTUB1 OXA1L PACSIN2 PAFAH1B3 PCMT1 PCSK1N PDCD5 PDK2 PDXP PEBP1 PEPD PFKM PFN1 PGAP6 PHLDA2 PIGP PINK1 PITHD1 PITPNA PLCD4 PLD3 PLEKHM2 PNMA8A PNPO PODXL2 POLDIP2 POLDIP3 POLE3 POLR1D POLR1G POLR2E POLR2L PPDPF PPID PPIL1 PPP1CA PPP1R14B PPP2R1A PPP5C PRCC PRDX1 PRDX2 PRDX3 PREB PRELID1 PRMT1 PRNP PRR14 PRR7 PRXL2B PSD PSMA3 PSMB1 PSMB6 PSMC2 PSMC5 PSMD3 PSME3 PSMG3 PSPC1 PTGES2 PTGES3 PTPN1 PTS PUSL1 PYCR1 QDPR R3HCC1 R3HDM4 RAB1B RAB31 RAB3A RAB5IF RAB7A RASIP1 RASL10B REEP2 REPIN1 RETREG2 RGS3 RHBDD2 RHEB RIMS3 RMND1 RNF167 RNF187 RNF40 RPH3A RPL36AL RPL7L1 RPS19BP1 RPS2 RPS26 RSL1D1 RSU1 RTN4RL1 RUNDC3A RUVBL2 SALL2 SAMD14 SAMM50 SAT2 SCAMP3 SCAMP5 SCAND1 SCO2 SCYL1 SDF2 SEC13 SEC61B SEC61G SERAC1 SF3B4 SHC1 SHISA5 SIGMAR1 SLC1A4 SLC25A11 SLC25A33 SLC25A38 SLC25A4 SLC35A4 SLC35B1 SLC35B2 SLC35G2 SLC38A7 SLC5A6 SLC61A1 SLC66A1 SLC7A5 SMARCB1 SMARCD3 SMDT1 SMIM18 SNRNP35 SNRPA SNRPD1 SPAG7 SPCS2 SPHK2 SPINDOC SPSB4 SQSTM1 SRP14 SSU72 STIP1 STK24 STK25 STK32C STK40 STMN1 STMN3 STRAP STUB1 SURF1 SURF2 SURF4 SYN1 SYNGR3 SYT13 SYT2 TAF13 TAF9 TBCE TECR TERF2IP TESK1 TFCP2 THRA THY1 TIMM13 TIMM22 TIMM50 TLCD3B TMED2 TMEM115 TMEM127 TMEM160 TMEM208 TMEM222 TMEM250 TMEM259 TMEM38A TMEM70 TMSB10 TOMM22 TPGS1 TRAFD1 TRAPPC1 TRAPPC14 TRAPPC2L TRIB1 TRIM28 TRIR TRMT1 TRPM8 TSG101 TSLIG1 TSN TUFM TXN TXN2 TXNL4A U2AF2 UBAP2L UBE2E3 UBE2G1 UBE2L3 UBE2M UBE2N UBE2S UBXN1 UCK2 UFC1 UQCRFS1 USB1 USP39 UTP11 UTP3 VAMP1 VAMP2 VAT1 VDAC1 VGF VMA12 VPS37D VSTM2L WARS1 WDR37 WIZ XPO6 YARS1 YIPF2 YIPF3 YWHAB ZBTB45 ZC3HC1 ZDHHC18 ZFTA ZMAT2 ZMYND19 ZNF346 ZNF358 ZNF428 ZNF48 ZNF579 ZNF580 ZNF581 ZNF768 ZNF771 ZNF777 ZNF787

Column: pgen.1011093.s004.xlsx-Sheet1-Genes_in_red_Common_between_SCZ_IQ_and_EA_n_45
Genes (468): ABCB9 ABHD2 ACE ACTR1B ADGRB3 ADGRV1 AGBL4 AGO1 AGO3 AGO4 AIG1 AKAP6 AKT3 ALMS1 ALPK3 AMBRA1 ANKRD11 ANKRD45 AP3B2 AP3D1 AP5B1 ARF5 ARHGAP1 ARHGAP44 ARL17A ARL17B ARL3 ARL5B ARTN AS3MT ASIC1 ASPHD1 ATF4 ATG13 ATP2A2 ATP5MJ ATXN7 B3GAT1 BABAM2 BAG5 BBX BCL11B BCL2L12 BCL7A BHLHE22 BNIP3L BORCS7 BRD8 BRINP2 BTBD18 C10orf95 C12orf43 C1orf216 CA7 CACNA1C CACNA1I CACNA1S CACNB2 CALN1 CAMKK2 CATSPER2 CCDC92 CDC20 CDC25C CDH16 CDIP1 CDK10 CEBPZOS CENPL CHMP1A CHRNA2 CHRNA3 CHRNA5 CHRNB4 CILP2 CISD2 CKB CLCN3 CLSPN CLU CNKSR2 CNNM2 CNNM3 CNOT1 CNTN4 COA8 COQ10B CORO7-PAM16 CPEB1 CPNE7 CREB3L1 CREB3L4 CRHR1 CRTC2 CSDE1 CSMD1 CTNND1 CUL3 CUL9 CXXC5 CYP7B1 DARS2 DBNDD1 DCC DCLK3 DDHD2 DEF8 DENND4B DGKI DGKZ DLGAP2 DLX1 DLX2 DNAH10 DNAJA3 DNAJC11 DNMT3A DOC2A DOT1L DPEP1 DPYD DRD2 DTNB DYNC1LI2 EFNA5 EGR1 EIF5 ELAC2 ELAVL4 ELL3 ELOVL1 EMB EMX1 ENOX1 EPHX2 EPN2 ESAM ETF1 EXOC4 EYS FAHD2B FAM114A2 FAM120A FAM120AOS FAM178B FAM186A FAM216A FAM53C FANCA FANCI FANCL FGFR1 FHIT FOXN2 FOXO3 FOXP1 FRMD5 FRMPD4 FURIN FUT9 GABBR2 GALNT10 GALNT17 GATAD2A GATAD2B GFRA3 GIGYF2 GLB1L2 GLT8D1 GLYCTK GMEB1 GNL3 GPM6A GRAMD1B GRIN2A GRM1 GRM3 GSDME HAPLN4 HARBI1 HARS2 HCN1 HEATR5B HMOX2 HNF1A HSPA9 HSPD1 HSPE1 HSPE1-MOB4 HYI IGSF9B IK IL1RAPL1 IMMP2L INAVA INO80E IPO13 IRF3 KANSL1 KAT5 KCNB1 KCNG2 KDM3B KDM4A KIAA1549 KIF18A KIF21B KLC1 KLF10 KLF6 KLHL20 KLHL21 KMT2E LETM2 LIMA1 LINC02210-CRHR1 LPCAT4 LRRC37A LRRC37A2 LRRC4 LRRC4B LSM1 MAD1L1 MAK16 MAN2A1 MANBA MAP3K11 MAPK3 MAPT MARK3 MAU2 MC1R MDK MED18 MED19 MED27 MED8 MEF2C METTL15 MFAP1 MFAP3 MGAT3 MIEF1 MLXIP MMP16 MOB4 MPL MRM2 MRPL33 MSANTD2 MSI2 MYT1L NAB2 NAE1 NAGA NDFIP2 NDRG4 NDUFA2 NDUFAF7 NEBL NEGR1 NEK1 NEK4 NGEF NLGN4X NMB NME5 NMRAL1 NRBP2 NRGN NRIP1 NSD3 NSF NSUN6 NT5C2 NXPH1 OASL OGFOD2 OLA1 OPCML OPRD1 PACSIN3 PALS2 PAX4 PCCB PCDH17 PCDHA1 PCDHA11 PCDHA12 PCDHA13 PCDHA2 PCDHA3 PCDHA4 PCDHA5 PCDHA6 PCDHA7 PCDHA8 PCDHAC1 PCDHAC2 PCGF3 PCNX3 PDE4B PDIA3 PHACTR4 PHETA2 PHF13 PHF2 PJA1 PLCH2 PLCL2 PLEKHM1 PLEKHO1 PLK2 PLPP5 POC1B POFUT3 POLG PPIP5K1 PPP1R13B PPP1R16B PPP1R21 PPP1R26 PRKD3 PSMA4 PTBP2 PTGIS PTK2B PTPRD PTPRF PTPRK PUF60 QPCT R3HDM2 RAB42 RALGPS1 RBKS RBM26 RBMS3 RC3H1 RD3L REEP2 RELA RERE RFTN2 RGS6 RLBP1 RNASEH2C RNF122 RNF38 RPL13 RPS19BP1 SACK1D SCAF1 SCARA3 SCRIB SDCCAG8 SDHAF1 SEC11A SELENOH SERF2 SERINC4 SERPINC1 SETD6 SF3B1 SFXN2 SFXN5 SGCD SHANK3 SIKE1 SIPA1 SLC39A1 SLC39A8 SLC45A1 SLC4A10 SLC66A2 SLC6A9 SLC9B1 SLC9B2 SLC9C2 SMARCD1 SMG6 SMIM45 SNAP91 SNCA SND1 SNORC SP4 SPATA2L SPATA33 SPECC1 SPG7 SPIRE2 SPPL2C SPPL3 SRPK2 SRR ST3GAL3 STAG1 STH STIMATE STON1-GTF2A1L STRC STRN SUFU SYCP1 SZT2 TAF12 TAOK2 TBC1D15 TBC1D5 TBL1XR1 TCF25 TCTN1 TDRD9 TERB1 THAP3 THAP8 THOC7 TIE1 TMEM131 TMEM161B TMEM219 TMTC1 TMX2 TRANK1 TRIM8 TRMT61A TRNAU1AP TRPC4 TRPM6 TSNARE1 TSPAN16 TSPAN2 TSSK6 TUBB3 TXNRD1 UBE2D2 UBE2D3 VPS45 VRK2 VSIG2 WDR62 WDR73 WDR76 WDR82 WNT3 WSCD2 XRCC3 YJEFN3 YTHDF2 YWHAE ZBTB37 ZBTB48 ZDHHC5 ZEB2 ZFYVE21 ZMAT2 ZNF276 ZNF281 ZNF365 ZNF536 ZNF592 ZNF664 ZNF804A ZNF823 ZNF835 ZSCAN2 ZSWIM6

Column: pgen.1011093.s004.xlsx-Sheet1-Unnamed_1
Genes (468): ABCB9 ABHD2 ACE ACTR1B ADGRB3 ADGRV1 AGBL4 AGO1 AGO3 AGO4 AIG1 AKAP6 AKT3 ALMS1 ALPK3 AMBRA1 ANKRD11 ANKRD45 AP3B2 AP3D1 AP5B1 ARF5 ARHGAP1 ARHGAP44 ARL17A ARL17B ARL3 ARL5B ARTN AS3MT ASIC1 ASPHD1 ATF4 ATG13 ATP2A2 ATP5MJ ATXN7 B3GAT1 BABAM2 BAG5 BBX BCL11B BCL2L12 BCL7A BHLHE22 BNIP3L BORCS7 BRD8 BRINP2 BTBD18 C10orf95 C12orf43 C1orf216 CA7 CACNA1C CACNA1I CACNA1S CACNB2 CALN1 CAMKK2 CATSPER2 CCDC92 CDC20 CDC25C CDH16 CDIP1 CDK10 CEBPZOS CENPL CHMP1A CHRNA2 CHRNA3 CHRNA5 CHRNB4 CILP2 CISD2 CKB CLCN3 CLSPN CLU CNKSR2 CNNM2 CNNM3 CNOT1 CNTN4 COA8 COQ10B CORO7-PAM16 CPEB1 CPNE7 CREB3L1 CREB3L4 CRHR1 CRTC2 CSDE1 CSMD1 CTNND1 CUL3 CUL9 CXXC5 CYP7B1 DARS2 DBNDD1 DCC DCLK3 DDHD2 DEF8 DENND4B DGKI DGKZ DLGAP2 DLX1 DLX2 DNAH10 DNAJA3 DNAJC11 DNMT3A DOC2A DOT1L DPEP1 DPYD DRD2 DTNB DYNC1LI2 EFNA5 EGR1 EIF5 ELAC2 ELAVL4 ELL3 ELOVL1 EMB EMX1 ENOX1 EPHX2 EPN2 ESAM ETF1 EXOC4 EYS FAHD2B FAM114A2 FAM120A FAM120AOS FAM178B FAM186A FAM216A FAM53C FANCA FANCI FANCL FGFR1 FHIT FOXN2 FOXO3 FOXP1 FRMD5 FRMPD4 FURIN FUT9 GABBR2 GALNT10 GALNT17 GATAD2A GATAD2B GFRA3 GIGYF2 GLB1L2 GLT8D1 GLYCTK GMEB1 GNL3 GPM6A GRAMD1B GRIN2A GRM1 GRM3 GSDME HAPLN4 HARBI1 HARS2 HCN1 HEATR5B HMOX2 HNF1A HSPA9 HSPD1 HSPE1 HSPE1-MOB4 HYI IGSF9B IK IL1RAPL1 IMMP2L INAVA INO80E IPO13 IRF3 KANSL1 KAT5 KCNB1 KCNG2 KDM3B KDM4A KIAA1549 KIF18A KIF21B KLC1 KLF10 KLF6 KLHL20 KLHL21 KMT2E LETM2 LIMA1 LPCAT4 LRRC37A LRRC37A2 LRRC4 LRRC4B LSM1 MAD1L1 MAK16 MAN2A1 MANBA MAP3K11 MAPK3 MAPT MARK3 MAU2 MC1R MDK MED18 MED19 MED27 MED8 MEF2C METTL15 MFAP1 MFAP3 MGAT3 MIEF1 MLXIP MMP16 MOB4 MPL MRM2 MRPL33 MSANTD2 MSI2 MYO19 MYT1L NAB2 NAE1 NAGA NDFIP2 NDRG4 NDUFA2 NDUFAF7 NEBL NEGR1 NEK1 NEK4 NGEF NLGN4X NMB NME5 NMRAL1 NRBP2 NRGN NRIP1 NSD3 NSF NSUN6 NT5C2 NXPH1 OASL OGFOD2 OLA1 OPCML OPRD1 PACSIN3 PAK6 PAX4 PCCB PCDH17 PCDHA1 PCDHA11 PCDHA12 PCDHA13 PCDHA2 PCDHA3 PCDHA4 PCDHA5 PCDHA6 PCDHA7 PCDHA8 PCDHAC1 PCDHAC2 PCGF3 PCNX3 PDE4B PDIA3 PHACTR4 PHETA2 PHF13 PHF2 PJA1 PLCH2 PLCL2 PLEKHM1 PLEKHO1 PLK2 PLPP5 POC1B POFUT3 POLG PPIP5K1 PPP1R13B PPP1R16B PPP1R21 PPP1R26 PRKD3 PSMA4 PTBP2 PTGIS PTK2B PTPRD PTPRF PTPRK PUF60 QPCT R3HDM2 RAB42 RALGPS1 RBKS RBM26 RBMS3 RC3H1 RD3L REEP2 RELA RERE RFTN2 RGS6 RLBP1 RNASEH2C RNF122 RNF38 RPL13 RPS19BP1 SACK1D SCAF1 SCARA3 SCRIB SDCCAG8 SDHAF1 SEC11A SELENOH SERF2 SERINC4 SERPINC1 SETD6 SF3B1 SFXN2 SFXN5 SGCD SHANK3 SIKE1 SIPA1 SLC39A1 SLC39A8 SLC45A1 SLC4A10 SLC66A2 SLC6A9 SLC9B1 SLC9B2 SLC9C2 SMARCD1 SMG6 SMIM45 SNAP91 SNCA SND1 SNORC SP4 SPATA2L SPATA33 SPECC1 SPG7 SPIRE2 SPPL2C SPPL3 SRPK2 SRR ST3GAL3 STAG1 STH STIMATE STON1-GTF2A1L STRC STRN SUFU SYCP1 SZT2 TAF12 TAOK2 TBC1D15 TBC1D5 TBL1XR1 TCF25 TCTN1 TDRD9 TERB1 THAP3 THAP8 THOC7 TIE1 TMEM131 TMEM161B TMEM219 TMTC1 TMX2 TRANK1 TRIM8 TRMT61A TRNAU1AP TRPC4 TRPM6 TSNARE1 TSPAN16 TSPAN2 TSSK6 TUBB3 TXNRD1 UBE2D2 UBE2D3 VPS45 VRK2 VSIG2 WDR62 WDR73 WDR76 WDR82 WNT3 WSCD2 XRCC3 YJEFN3 YTHDF2 YWHAE ZBTB37 ZBTB48 ZDHHC5 ZEB2 ZFYVE21 ZMAT2 ZNF276 ZNF281 ZNF365 ZNF536 ZNF592 ZNF664 ZNF804A ZNF823 ZNF835 ZSCAN2 ZSWIM6

Column: pgen.1011093.s004.xlsx-Sheet1-Unnamed_2
Genes (975): A1BG AAR2 ABCB9 ABT1 ACO2 ACP2 ACP7 ACSL5 ADCY2 ADGRB1 ADTRP AFF3 AGAP1 AGBL2 AGBL5 AKAP6 AKTIP ALAS1 ALMS1 AMBRA1 AMIGO1 AMIGO3 AMT ANAPC4 ANK2 ANKHD1 ANKHD1-EIF4EBP3 ANKRD44 ANKRD54 ANKS1B AP1G1 AP3B2 APBB3 APEH APOBR ARF3 ARF5 ARFGEF2 ARHGAP15 ARHGAP27 ARHGAP35 ARHGAP39 ARID1B ARIH2 ARL13B ARL17A ARL17B ARL6IP4 ARMC1 ARMH3 ARPP21 ARTN ASIC4 ATAD2B ATF4 ATG13 ATP23 ATP2A1 ATP5MC1 ATP6V0B ATP8B2 ATRIP ATXN1L ATXN2L ATXN7L2 AUTS2 AVIL AVL9 B4GALT2 BAD BAG5 BAHD1 BAIAP2 BANK1 BAP1 BBC3 BCL11A BLOC1S2 BMPR2 BNIP3 BRWD1 BSN BTAF1 BTN1A1 BTN2A1 BTN2A2 BTN3A1 BTN3A2 BTN3A3 BTRC C10orf95 C1QTNF4 C22orf23 C3orf18 C3orf62 C8orf82 CACNA1E CACNA1I CACNA2D2 CACNA2D3 CACNB3 CADM2 CALN1 CALU CAMKMT CAMKV CAMTA1 CCDC134 CCDC149 CCDC24 CCDC32 CCDC39 CCDC71 CCDC93 CCDC9B CCM2 CD14 CD19 CDC14B CDC42 CDC42EP1 CDH4 CDH7 CDH8 CDH9 CDHR4 CDK2AP1 CDK4 CDKAL1 CELF1 CELSR2 CELSR3 CENPM CENPW CEP250 CEP57 CGREF1 CHADL CHAF1A CHMP2A CHP1 CHST10 CHUK CIMIP7 CIP2A CKB CLN3 CLSTN2 CNBD2 CNOT4 COA8 COL11A1 COL16A1 COL7A1 COPS7B CPD CPE CPEB1 CPNE1 CPSF1 CR1L CRAT CREB3L4 CRHR1 CRTC2 CSDC2 CSE1L CSRNP3 CTDSP2 CTNNA2 CTNNB1 CTPS1 CTRL CUEDC2 CUL9 CWF19L1 CYB561D1 CYP27B1 CYP2D6 CYSTM1 DAG1 DALRD3 DBN1 DCAF16 DCAF4 DCC DDB2 DDN DDX27 DDX28 DDX56 DENND4A DENND4B DEPDC1B DERA DESI1 DGKQ DGKZ DHFR2 DHX38 DISP2 DLGAP1 DLL4 DMXL2 DNAAF19 DNAH1 DNAH10 DNAJB7 DND1 DNM3 DOCK2 DOCK3 DOLPP1 DPEP2 DPEP3 DPH2 DPP4 DPP8 DPYD DPYSL4 DRC2 DTNBP1 DUS2 DVL3 DYSF DZIP3 EDEM2 EEA1 EEF1AKMT3 EFCAB5 EFL1 EFNA5 EFTUD2 EGR4 EHBP1 EIF3C EIF3CL EIF4EBP3 EIF5 ELAPOR1 ELAVL2 ELOVL3 EP300 EPB41 EPB41L1 EPHA3 EPHA5 ERAP2 ERBB3 ERGIC3 ERI3 ERICH2 ERLIN1 ESRP2 ESRRG EXD2 EXOC4 EXT1 F2 FAM120A FAM153A FAM180B FAM193A FAM193B FAM228A FAM228B FAM76B FBXL15 FBXL17 FBXL4 FBXL6 FBXO31 FBXO41 FGF8 FHIP1A FILIP1 FKBP11 FKBP1B FLOT2 FLRT1 FNBP4 FOXH1 FOXO3 FOXO6 FOXP1 FSCN3 FZD2 GABBR1 GABRG3 GAD1 GAK GALNT3 GALR3 GAPT GARIN1A GATAD2B GATB GBF1 GCAT GCC1 GCDH GCHFR GET1 GFAP GFOD2 GGA1 GIN1 GJC1 GLCCI1 GLDN GLIS3 GLRX2 GLT8D1 GLYCTK GMPPB GNAI2 GNAT1 GNB5 GNL3 GOLGA6L9 GOSR1 GPD2 GPR137 GPR26 GPT GPX1 GPX6 GRIA4 GRID2 GRIN2A GRIN3A GRK6 GRM3 GRM8 GSTM3 GSTM4 H1-0 H2AC11 H2AZ2 H2BC11 H2BC12 H2BC5 H3C12 H4C11 H4C8 HABP4 HACD3 HARS1 HARS2 HAX1 HBEGF HCRTR1 HDGFL2 HHLA2 HMGN1 HMGN4 HOOK2 HP HPR HPS6 HSD11B2 HSF5 HYAL1 HYAL3 HYI IER5L IFRD2 IGDCC4 IGF2BP1 IGIP IGSF9B IHO1 IK IKZF2 IL12RB1 IL20RB IL27 IMMP2L IMPDH2 INKA1 INO80 INTS3 IP6K1 IP6K2 IPO13 IPO9 IQCN IST1 ITIH1 ITIH3 ITIH4 IVD JAKMIP3 JMJD1C JTB KALRN KANSL1 KBTBD4 KCNB1 KCNH5 KCNIP2 KCNJ3 KDM4A KDM4C KHK KIF16B KIFC2 KLC1 KLHDC8B KLHL29 KMT2D KMT2E KMT5A KNSTRN L3MBTL2 LAMB2 LAP3 LARP7 LAT LCA5L LCAT LCORL LDB1 LGALS2 LMBR1L LMF1 LMOD1 LNPEP LONRF2 LPP LRGUK LRP1B LRPPRC LRRC14 LRRC24 LRRC37A LRRC37A2 LRRC4 LTAP1 LYSMD2 MACIR MACROD1 MACROD2 MADD MAML3 MAN2A1 MAN2B1 MAPK8IP1 MAPKAPK3 MAPT MARCHF5 MARCHF9 MARK3 MARS1 MARS2 MARVELD3 MAST3 MAST4 MBNL2 MCEE MCU MCUR1 MDH1 MECR MED27 MED28 MED8 MEF2C MEI1 METTL1 METTL13 METTL2B MEX3B MFSD2B MGAT3 MICALL1 MICU1 MIEF1 MIGA2 MOB1A MON1A MORC2 MPHOSPH9 MPND MPO MPV17L2 MRAS MRC2 MSANTD4 MSL2 MSMO1 MST1 MST1R MTCH2 MTFR1 MTMR2 MTMR4 MTRFR MTSS2 MUSTN1 MXD3 MYBPC3 MYBPHL MYH15 MYL5 MYO6 MYOC MZF1 NAA80 NAGA NAGK NAT8 NAV1 NCAM1 NCAPG NCK1 NCKIPSD NCOA2 NDUFA2 NDUFA6 NDUFS3 NEGR1 NEK4 NFAM1 NFATC2IP NFATC3 NFIX NFKB2 NFS1 NICN1 NISCH NKAIN2 NKIRAS1 NKX2-8 NLRC4 NME9 NOL4L NOLC1 NOVA1 NPAS1 NPAS3 NPIPB6 NPIPB7 NPIPB8 NPIPB9 NPM3 NPRL2 NR1D2 NR1H3 NR2F1 NR4A2 NRBF2 NREP NRXN1 NSF NSRP1 NSUN3 NT5DC2 NTRK3 NUDT12 NUP160 NUP188 NUP210L NUPR1 NYAP2 OAZ2 OGA OGFOD2 OPN1SW OR11A1 OR12D3 OR2B2 OR2H2 OR5V1 OR8B2 OR8B3 OS9 OSBP2 OTX1 P4HTM PAIP2B PAK4 PALM PAM PAPLN PAX4 PBRM1 PCBP2 PCBP4 PCCB PCDH17 PCDHA1 PCDHA10 PCDHA11 PCDHA13 PCDHA2 PCDHA3 PCDHA4 PCDHA5 PCDHA6 PCDHA7 PCDHA9 PCDHAC2 PCDHB5 PCDHGA11 PCDHGA5 PCDHGC4 PCGF3 PDE4C PDE4D PDE7A PDGFB PDLIM7 PEF1 PELI1 PEX16 PFDN1 PFKFB4 PFN4 PGBD1 PHACTR3 PHETA2 PHF2 PHF20 PHF5A PHF7 PHGR1 PHLPP2 PHYHD1 PIK3R2 PITPNM2 PITX3 PKD1L3 PLA2G15 PLCB1 PLCL1 PLCL2 PLEKHG7 PLEKHM1 PLK2 PLXNA4 PMFBP1 POLR3H POM121L2 POU3F2 POU6F2 PPA2 PPIA PPIP5K2 PPM1E PPM1M PPP1R16A PPP1R3C PPP2R2D PPP2R3A PPRC1 PRELID1 PREX1 PRKAG1 PRKAR2A PRKD1 PRMT7 PROS1 PRR11 PRR7 PRSS16 PSD PSEN1 PSMA5 PSMC3 PSME4 PSMG1 PSMG4 PSRC1 PTCH1 PTGER3 PTPA PTPMT1 PTPRD PTPRF PTPRJ PTPRN2 PTPRO PTPRT PURB PURG QARS1 QRICH1 RAB11A RAB13 RAB3A RABEP2 RABGAP1L RAD51C RAI1 RANGAP1 RAPSN RBFOX1 RBL2 RBM12 RBM25 RBM39 RBM5 RBM6 RBMS1 RECQL4 REEP3 RERG RFT1 RFTN2 RHEBL1 RHOA RILPL1 RIMS2 RMDN3 RNF123 RNF182 RNF4 RNF43 RO60 ROMO1 RORA RPL15 RPL3 RPL8 RPS5 RTF1 RTN1 RUNX1T1 S100A1 S100A13 SAE1 SALL1 SARS1 SATB2 SAXO2 SBK1 SBNO1 SCAND1 SCAND3 SCG3 SCMH1 SELENOM SEMA3F SENP6 SEPTIN3 SEPTIN4 SERINC2 SERPING1 SF3B1 SFMBT1 SGCZ SGF29 SH2B1 SH3BGR SH3BP1 SH3BP2 SH3D19 SH3GL1 SH3GLB2 SHISA4 SHISA8 SHISA9 SIRPA SIX3 SKA2 SLC12A4 SLC22A23 SLC25A20 SLC26A6 SLC27A3 SLC27A5 SLC35A4 SLC35D2 SLC35G2 SLC38A3 SLC39A1 SLC39A13 SLC39A8 SLC49A3 SLC4A10 SLC4A9 SLC5A11 SLC68A1 SLC6A4 SLC6A9 SLC7A6 SLC7A6OS SLC8A3 SMDT1 SMG8 SMPD3 SMYD5 SND1 SNF8 SNRNP35 SNU13 SNX29 SORBS1 SORCS3 SORT1 SP4 SPAG4 SPAST SPCS1 SPEG SPI1 SPMIP2 SPNS1 SPPL2A SRA1 SREBF1 SREBF2 SREK1IP1 SRPK2 SRSF4 ST13 ST3GAL3 STAB1 STAG1 STAMBP STAU1 STH STIMATE STIMATE-MUSTN1 STPG2 STX19 SULT1A1 SULT1A2 SUN2 SUPT4H1 SYCE2 SYNGR1 SYPL2 SYT1 SZT2 TAB1 TAL1 TANK TAPT1 TAT TCERG1L TCF20 TCTA TEF TENM4 TET2 TEX14 TEX44 TFDP2 THRB THSD7B TIE1 TINAGL1 TLK2 TMA7 TMCO6 TMED4 TMEM160 TMEM170B TMEM258 TMEM89 TMOD2 TMOD3 TNFRSF13C TNIP2 TNKS2 TNNC1 TNRC18 TNRC6A TOB2 TONSL TP53I3 TPM3 TPRKB TRAIP TREX1 TRIM27 TRIM28 TRIM37 TRIM38 TRIOBP TRIP4 TRMT61A TSFM TSHZ3 TSNARE1 TSNAXIP1 TSPAN31 TSPOAP1 TTC21B TTC29 TTLL7 TUBA1B TUFM TULP4 TUSC2 TWF2 UBA7 UBD UBE2E1 UBE2M UBE2N UBE2Z UBXN2A UBXN6 UGP2 UMAD1 UQCC1 UQCC5 USP19 USP4 VAC14 VAMP4 VPS28 VPS37B VPS41 VPS54 VWA5A WBP2NL WDPCP WDR55 WDR6 WDR82 WHAMM WNT10B WNT3 WNT4 WRN XPNPEP3 XRCC3 XRCC6 ZBTB45 ZC3H4 ZC3H7B ZFTRAF1 ZFYVE1 ZFYVE19 ZFYVE21 ZFYVE28 ZGRF1 ZKSCAN3 ZKSCAN4 ZMAT2 ZMIZ2 ZNF132 ZNF165 ZNF184 ZNF19 ZNF23 ZNF251 ZNF311 ZNF322 ZNF324 ZNF324B ZNF34 ZNF367 ZNF385B ZNF385D ZNF391 ZNF446 ZNF517 ZNF544 ZNF584 ZNF609 ZNF638 ZNF7 ZNF777 ZNF800 ZNF821 ZNFX1 ZSCAN12 ZSCAN23 ZSCAN9 ZSWIM6

Column: pgen.1011093.s004.xlsx-Sheet1-Unnamed_3
Genes (1001): A1BG AAR2 ABCB9 ABT1 ACO2 ACP2 ACP7 ACSL5 ADCY2 ADGRB1 ADTRP AFF3 AGAP1 AGBL2 AGBL5 AKAP6 AKTIP ALAS1 ALMS1 ALOX5 AMBRA1 AMIGO1 AMIGO3 AMT ANAPC4 ANK2 ANKHD1 ANKHD1-EIF4EBP3 ANKRD44 ANKRD54 ANKS1B AP1G1 AP3B2 APBB3 APEH APOBR ARF3 ARF5 ARFGEF2 ARHGAP15 ARHGAP27 ARHGAP35 ARHGAP39 ARID1B ARIH2 ARL13B ARL17A ARL17B ARL6IP4 ARMC1 ARMH3 ARPP21 ARTN ASIC4 ATAD2B ATF4 ATG13 ATP23 ATP2A1 ATP5MC1 ATP6V0B ATP8B2 ATRIP ATXN1L ATXN2L ATXN7L2 AUTS2 AVIL AVL9 B4GALT2 BAD BAG5 BAHD1 BAIAP2 BANK1 BAP1 BBC3 BCL11A BLOC1S2 BMPR2 BNIP3 BRWD1 BSN BTAF1 BTN1A1 BTN2A1 BTN2A2 BTN3A1 BTN3A2 BTN3A3 BTRC C10orf95 C1QTNF4 C22orf23 C3orf18 C3orf62 C8orf82 CACNA1E CACNA1I CACNA2D2 CACNA2D3 CACNB3 CADM2 CALN1 CALU CAMKMT CAMKV CAMTA1 CCDC134 CCDC149 CCDC24 CCDC32 CCDC39 CCDC71 CCDC93 CCDC9B CCL3L1 CCL3L3 CCL4L2 CCM2 CD14 CD19 CDC14B CDC42 CDC42EP1 CDH4 CDH7 CDH8 CDH9 CDHR4 CDK2AP1 CDK4 CDKAL1 CELF1 CELSR2 CELSR3 CENPM CENPW CEP250 CEP57 CGREF1 CHADL CHAF1A CHMP2A CHP1 CHST10 CHUK CIMIP7 CIP2A CKB CLN3 CLSTN2 CNBD2 CNOT4 COA8 COG5 COL11A1 COL16A1 COL7A1 COPS7B CPD CPE CPEB1 CPNE1 CPSF1 CR1L CRAT CREB3L4 CRHR1 CRTC2 CSDC2 CSE1L CSRNP3 CTDSP2 CTNNA2 CTNNB1 CTPS1 CTRL CUEDC2 CUL9 CWF19L1 CYB561D1 CYP27B1 CYP2D6 CYSTM1 DAG1 DALRD3 DBN1 DCAF16 DCAF4 DCC DDB2 DDN DDX27 DDX28 DDX56 DENND4A DENND4B DEPDC1B DERA DESI1 DGKQ DGKZ DHFR2 DHRS11 DHX38 DISP2 DLGAP1 DLL4 DMXL2 DNAAF19 DNAH1 DNAH10 DNAJB7 DND1 DNM3 DOCK2 DOCK3 DOLPP1 DPEP2 DPEP3 DPH2 DPP4 DPP8 DPYD DPYSL4 DRC2 DTNBP1 DUS2 DUSP11 DVL3 DYSF DZIP3 EDEM2 EEA1 EEF1AKMT1 EEF1AKMT3 EFCAB5 EFNA5 EFTUD2 EGR4 EHBP1 EIF3C EIF3CL EIF4EBP3 EIF5 ELAPOR1 ELAVL2 ELOVL3 EP300 EPB41 EPB41L1 EPHA3 EPHA5 ERAP2 ERBB3 ERGIC3 ERI3 ERICH2 ERLIN1 ESRP2 ESRRG EXD2 EXOC4 EXT1 F2 FAM120A FAM153A FAM180B FAM193A FAM193B FAM228A FAM228B FAM76B FBXL15 FBXL17 FBXL4 FBXL6 FBXO31 FBXO41 FGF8 FHIP1A FILIP1 FKBP11 FKBP1B FLOT2 FLRT1 FNBP4 FOXH1 FOXO3 FOXO6 FOXP1 FSCN3 FZD2 GABBR1 GABRG3 GAD1 GAK GALNT3 GALR3 GAPT GARIN1A GATAD2B GATB GBF1 GCAT GCC1 GCDH GCHFR GET1 GFAP GFOD2 GGA1 GGNBP2 GIN1 GJC1 GLCCI1 GLDN GLIS3 GLRX2 GLT8D1 GLYCTK GMPPB GNAI2 GNAT1 GNB5 GNL3 GOLGA6L10 GOLGA6L19 GOLGA6L9 GOSR1 GPD2 GPR137 GPR26 GPT GPX1 GPX6 GRIA4 GRID2 GRIN2A GRIN3A GRK6 GRM3 GRM8 GSTM3 GSTM4 H1-0 H2AC11 H2AC12 H2AZ2 H2BC11 H2BC12 H2BC15 H2BC5 H3C12 H4C11 H4C12 H4C8 H4C9 HABP4 HACD3 HARS1 HARS2 HAX1 HBEGF HCRTR1 HDGFL2 HHLA2 HMGN1 HMGN4 HOOK2 HP HPR HPS6 HSD11B2 HSF5 HYAL1 HYAL3 HYI IER5L IFRD2 IGDCC4 IGF2BP1 IGIP IGSF9B IHO1 IK IKZF2 IL12RB1 IL20RB IL27 IMMP2L IMPDH2 INKA1 INO80 INTS3 IP6K1 IP6K2 IPO13 IPO9 IQCN IST1 ITIH1 ITIH3 ITIH4 IVD JAKMIP3 JMJD1C JTB KALRN KANSL1 KBTBD4 KCNB1 KCNH5 KCNIP2 KCNJ3 KDM4A KDM4C KHK KIF16B KIFC2 KLC1 KLHDC8B KLHL29 KMT2D KMT2E KMT5A KNSTRN L3MBTL2 LAMB2 LAP3 LARGE2 LARP7 LAT LCA5L LCAT LCORL LDB1 LGALS2 LMBR1L LMF1 LMOD1 LNPEP LONRF2 LPP LRGUK LRP1B LRPPRC LRRC14 LRRC24 LRRC37A LRRC37A2 LRRC4 LTAP1 LYSMD2 MACIR MACROD1 MACROD2 MADD MAML3 MAN2A1 MAN2B1 MAPK8IP1 MAPKAPK3 MAPT MARCHF5 MARCHF9 MARK3 MARS2 MARVELD3 MAST3 MAST4 MBNL2 MCEE MCU MCUR1 MDH1 MECR MED27 MED28 MED8 MEF2C MEI1 METTL1 METTL13 METTL2B MEX3B MFSD2B MGAT3 MICALL1 MICU1 MIEF1 MIGA2 MOB1A MON1A MORC2 MPHOSPH9 MPND MPO MPV17L2 MRAS MRC2 MRM1 MSANTD4 MSL2 MSMO1 MST1 MST1R MTCH2 MTFR1 MTMR2 MTMR4 MTRFR MTSS2 MUSTN1 MXD3 MYBPC3 MYBPHL MYH15 MYL5 MYO19 MYO6 MYOC MZF1 NAGA NAGK NAT8 NAV1 NCAM1 NCAPG NCK1 NCKIPSD NCOA2 NDUFA2 NDUFA6 NDUFS3 NEGR1 NEK4 NFAM1 NFATC2IP NFATC3 NFIX NFKB2 NFS1 NICN1 NISCH NKAIN2 NKIRAS1 NKX2-8 NLRC4 NME9 NOL12 NOL4L NOLC1 NOVA1 NPAS1 NPAS3 NPIPB6 NPIPB7 NPIPB8 NPIPB9 NPM3 NPRL2 NR1D2 NR1H3 NR2F1 NR4A2 NRBF2 NREP NRXN1 NSF NSRP1 NSUN3 NT5DC2 NTRK3 NUDT12 NUP160 NUP188 NUP210L NUPR1 NYAP2 OAZ2 OGA OGFOD2 OPN1SW OR11A1 OR12D3 OR2B2 OR2H2 OR5V1 OR8B2 OR8B3 OS9 OSBP2 OTX1 P4HTM PAIP2B PAK4 PALM PAM PAPLN PAX4 PBRM1 PCBP2 PCBP4 PCCB PCDH17 PCDHA1 PCDHA10 PCDHA11 PCDHA13 PCDHA2 PCDHA3 PCDHA4 PCDHA5 PCDHA6 PCDHA7 PCDHA9 PCDHAC1 PCDHAC2 PCDHB16 PCDHB5 PCDHGA11 PCDHGA5 PCDHGC4 PCGF3 PDE4C PDE4D PDE7A PDGFB PDLIM7 PEF1 PELI1 PEX16 PFDN1 PFKFB4 PFN4 PGBD1 PHACTR3 PHETA2 PHF2 PHF20 PHF5A PHF7 PHGR1 PHLPP2 PHYHD1 PIGW PIK3R2 PITPNM2 PITX3 PKD1L3 PLA2G15 PLCB1 PLCL1 PLCL2 PLEKHG7 PLEKHM1 PLK2 PLXNA4 PMFBP1 POLR3H POM121L2 POU3F2 POU6F2 PPA2 PPIA PPIP5K2 PPM1E PPM1M PPP1R16A PPP1R3C PPP2R2D PPP2R3A PPRC1 PRELID1 PREX1 PRKAG1 PRKAR2A PRKD1 PRMT7 PROS1 PRR11 PRR7 PRSS16 PSD PSEN1 PSMA5 PSMC3 PSME4 PSMG1 PSMG4 PSRC1 PTCH1 PTGER3 PTPA PTPMT1 PTPRD PTPRF PTPRJ PTPRN2 PTPRO PTPRT PURB PURG QRICH1 RAB11A RAB13 RAB3A RABEP2 RABGAP1L RAD51C RAI1 RANGAP1 RAPSN RBFOX1 RBL2 RBM12 RBM25 RBM39 RBM5 RBM6 RBMS1 RECQL4 REEP3 RERG RFT1 RFTN2 RHEBL1 RHOA RILPL1 RIMS2 RMDN3 RNF123 RNF182 RNF4 RNF43 RO60 ROMO1 RORA RPL15 RPL3 RPL8 RPS17 RPS5 RTF1 RTN1 RUNX1T1 S100A1 S100A13 SAE1 SALL1 SATB2 SAXO2 SBK1 SBNO1 SCAND1 SCAND3 SCG3 SCMH1 SELENOM SEMA3F SENP6 SEPTIN3 SEPTIN4 SERINC2 SERPING1 SF3B1 SFMBT1 SGCZ SGF29 SH2B1 SH3BGR SH3BP1 SH3BP2 SH3D19 SH3GL1 SH3GLB2 SHANK3 SHISA4 SHISA8 SHISA9 SIRPA SIX3 SKA2 SLC12A4 SLC22A23 SLC25A20 SLC26A6 SLC27A3 SLC27A5 SLC35A4 SLC35D2 SLC35G2 SLC38A3 SLC39A1 SLC39A13 SLC39A8 SLC49A3 SLC4A10 SLC4A9 SLC5A11 SLC68A1 SLC6A4 SLC6A9 SLC7A6 SLC7A6OS SLC8A3 SMDT1 SMG8 SMPD3 SMYD5 SND1 SNF8 SNRNP35 SNU13 SNX29 SORBS1 SORCS3 SORT1 SP4 SPAG4 SPAST SPCS1 SPEG SPI1 SPMIP2 SPNS1 SPPL2A SPPL2C SRA1 SREBF1 SREBF2 SREK1IP1 SRPK2 SRSF4 ST13 ST3GAL3 STAB1 STAG1 STAMBP STAU1 STH STIMATE STIMATE-MUSTN1 STPG2 STX19 SULT1A1 SULT1A2 SUN2 SUPT4H1 SYCE2 SYNGR1 SYPL2 SYT1 SZT2 TAB1 TAL1 TANK TAPBP TAPT1 TAT TCERG1L TCF20 TCTA TEF TENM4 TET2 TEX14 TEX44 TFDP2 THRB THSD7B TIE1 TINAGL1 TLK2 TMA7 TMCO6 TMED4 TMEM160 TMEM170B TMEM258 TMEM89 TMOD2 TMOD3 TNFRSF13C TNIP2 TNKS2 TNNC1 TNRC18 TNRC6A TOB2 TONSL TP53I3 TPM3 TPRKB TRAIP TREX1 TRIM27 TRIM28 TRIM31 TRIM37 TRIM38 TRIOBP TRIP4 TRMT61A TSFM TSHZ3 TSNARE1 TSNAXIP1 TSPAN31 TSPOAP1 TTC21B TTC29 TTLL7 TUBA1B TUFM TULP4 TUSC2 TWF2 UBA7 UBD UBE2E1 UBE2M UBE2N UBE2Z UBXN2A UBXN6 UGP2 UMAD1 UQCC1 UQCC5 USP19 USP4 VAC14 VAMP4 VPS28 VPS37B VPS41 VPS54 VWA5A WBP2NL WDPCP WDR46 WDR55 WDR6 WDR82 WHAMM WNT10B WNT3 WNT4 WRN XPNPEP3 XRCC3 XRCC6 ZBTB22 ZBTB45 ZC3H4 ZC3H7B ZFTRAF1 ZFYVE1 ZFYVE19 ZFYVE21 ZFYVE28 ZGRF1 ZKSCAN3 ZKSCAN4 ZMAT2 ZMIZ2 ZNF132 ZNF165 ZNF184 ZNF19 ZNF23 ZNF251 ZNF311 ZNF322 ZNF324 ZNF324B ZNF34 ZNF367 ZNF385B ZNF385D ZNF391 ZNF446 ZNF501 ZNF517 ZNF544 ZNF584 ZNF609 ZNF638 ZNF7 ZNF777 ZNF800 ZNF821 ZNFX1 ZNHIT3 ZSCAN12 ZSCAN23 ZSCAN9 ZSWIM6
